Paper: PMC4162964
Gene lists read by software from the paper's tables and supplementary files (Rummagene). Names were converted to human gene symbols, whatever the organism studied; row order is not kept.

Column: 12913_2013_Article_3470.nxml--Finding_code
Caption: In our review, this category produced the largest number of general findings (see Table **6**)  Category C - Process findingsC1C2C3C4C5C6C7C8
Genes (6): C4A, C5, C7, C6, C3, C2
